Paper: PMC8080463
Gene lists read by software from the paper's tables and supplementary files (Rummagene). Names were converted to human gene symbols, whatever the organism studied; row order is not kept.

Column: main.nxml--Target
Caption: identified by the QGRS mapper (http://bioinformatics.ramapo.edu/QGRS/index.php) [4]. All the DNA sequences are listed in **Table 1**  Summary of G-quadruplex-forming sequences and its biochemical characterizations. The binding assay results of RB1, c-KIT, VEGFA, PDGFA were referred from the reference [1]. The results of HGF and HBEGF PQS are partially published in the reference [8]RB1c-KITVEGFAPDGFAHGFHB-EGFaFGFbFGFAFPPSACRPHER2NSEPDGF-BBAnnexin 2ApoE4CS proteinPLGFTNF-α
Genes (10): AFP, APOE, CRP, ENO2, ERBB2, HGF, PDGFA, PGF, RB1, VEGFA
